Paper: PMC12258668
Gene lists read by software from the paper's tables and supplementary files (Rummagene). Names were converted to human gene symbols, whatever the organism studied; row order is not kept.

Column: ANIE-64-e202506305-s002.pdf-481-Atom; ANIE-64-e202506305-s002.pdf-483-Atom
Genes (7): C2, C3, C4A, C5, C6, C7, C9

Column: ANIE-64-e202506305-s002.pdf-481-Atom_1; ANIE-64-e202506305-s002.pdf-482-Atom_1; ANIE-64-e202506305-s002.pdf-482-Atom_2; ANIE-64-e202506305-s002.pdf-483-Atom_1; ANIE-64-e202506305-s002.pdf-484-Atom_1; and 1 more
Genes (8): C12orf57, C2, C3, C4A, C5, C6, C7, C9

Column: ANIE-64-e202506305-s002.pdf-482-Atom
Genes (7): C12orf57, C3, C4A, C5, C6, C7, C9

Column: ANIE-64-e202506305-s002.pdf-484-Atom
Genes (7): C12orf57, C2, C4A, C5, C6, C7, C9
